Paper: PMC7400100
Source: Rummagene, which extracts columns of genes from supplementary tables. Genes are given as human symbols even where the study used another organism, and not in the table's order.

Column: ol-20-03-2840.nxml--Gene
Caption: monocytes, TAMs, M1 and M2 macrophages, neutrophils, NK cells and DCs are presented in **Table IV**  Correlation analysis between EMP1 and the genes and markers of immune cells in cBioportalCD8ACD8BCD80CD3DCD3ECD2CD19CD79ACD86CD115CCL2CD68IL10NOS2IRF5PTGS2CD163VSIG4MS4A4AITGAMCCR7KIR2DL1KIR2DL3KIR2DL4KIR3DL1KIR3DL2KIR3DL3KIR2DS4HLA-DPB1HLA-DQB1HLA-DRAHLA-DPA1CD1CITGAXNRP1TBX21STAT4STAT1IFN-gTNF-aGATA3STAT6IL13BCL6IL21STAT3IL17AFOXP3CCR8TGFb
Genes (48): KIR3DL1 HLA-DQB1 KIR2DS4 KIR3DL3 CCR8 BCL6 IL17A IL21 HLA-DPB1 FOXP3 IRF5 STAT6 NOS2 NRP1 STAT4 ITGAX CD163 CD86 GATA3 STAT1 CD3D CD2 CD8A CD79A CCL2 KIR2DL1 CD1C HLA-DRA CD80 ITGAM CD3E CCR7 IL13 IL10 KIR2DL4 KIR3DL2 KIR2DL3 MS4A4A CD19 VSIG4 CD68 TBX21 STAT3 CD8B HLA-DPA1 PTGS2 TNF CSF1R
